Source: Rummagene, which extracts columns of genes from supplementary tables. Genes are given as human symbols even where the study used another organism, and not in the table's order.

Genes (23): CCR6, ITGA5, PID1, PTGS1, MBOAT7, CREB5, PER1, ADAM8, PEA15, CD2, ENTPD1, NOD2, FCER1A, PTAFR, CD1D, CLEC17A, NR4A2, CLIC2, CLEC10A, ETS2, AREG, CACNA2D3, CD1E
Column: Table2.xlsx-Fig_4H_Villani_et_al-Unnamed_4

Genes (50): EREG, MPP7, CES1, NFE2, NR4A2, IL1B, LYZ, PTAFR, RAB3D, CSF3R, NLRP3, S100A9, LAT2, NAIP, RAB27A, IL27RA, CD163, FCER1A, FCN1, BST1, HNMT, MTMR11, IL13RA1, MNDA, ASGR1, MGST1, CD1D, CD36, MICAL2, HBEGF, ITGA5, AOAH, CD14, ANXA1, NOD2, CLEC10A, RETN, NLRP12, TREM1, VCAN, LMNA, CREB5, CSTA, PLBD1, S100A8, S100A12, RNASE2, ADAM15, F13A1, PID1
Column: Table2.xlsx-Fig_4H_Villani_et_al-Unnamed_6

Genes (42): CD1D, IL13RA1, AOAH, FCER1A, LYZ, RAB3D, CLEC10A, LMNA, TREM1, PLBD1, PID1, F13A1, CD163, MPP7, HBEGF, ITGA5, MGST1, LAT2, ADAM15, EREG, ASGR1, RAB27A, MTMR11, CD14, NOD2, IL27RA, CREB5, VCAN, NR4A2, NFE2, ANXA1, NLRP12, CSF3R, NLRP3, CES1, BST1, MNDA, PTAFR, S100A12, HNMT, RETN, S100A8
Column: Table2.xlsx-Fig_4H_Villani_et_al-Unnamed_7

Genes (288): TBXAS1, HMOX1, TESC, IFIT2, STK10, TTYH3, RELT, GRAMD1A, LCP2, CCM2, OAS1, RHOC, CASP1, DNASE2, PLIN2, IFITM2, WSB1, CNIH4, LYST, ACOT9, TIMP1, KSR1, YPEL2, FAM110A, NPL, IMPDH1, ARHGEF3, APOL6, IFI30, ABI3, HK1, NUDT16, TMC6, MS4A7, ALOX5, KLF11, MXD3, MAP3K1, DUSP1, GBP5, CKB, GLUL, TMTC1, GIMAP4, MS4A4A, TMEM11, GIMAP2, PTPN13, HK3, VPS53, TYROBP, ZNFX1, TSPAN32, ARRB2, ARRDC3, TNFRSF1B, MAFB, MYOF, NADK, ICAM4, FGD3, PSAP, CSGALNACT2, NAP1L1, GNG2, VMP1, STK38, LY6E, CDC42EP3, P2RY13, LILRA5, SLA, SLC2A6, HEG1, NCF2, UNC13D, SLC11A1, EHD1, ERICH1, CD52, MYO1G, NR4A1, IFITM3, TSPAN14, SOD2, DOK3, LTA4H, PIEZO1, FCGR2A, ARAP2, NDUFB3, HCK, IFIT3, PNPLA6, RAP1GAP2, SIGLEC10, BIN2, SLC31A2, VAMP5, DNAJB1, NFAM1, CDKN1C, SCPEP1, LYN, PSTPIP2, FGR, LRRC25, SGPL1, C9orf72, SAT1, TLE4, TUBA1A, DOK2, LRP1, MTSS1, CD244, TLR2, STXBP2, TMPO, CAMKK2, SPN, CMTM7, INSIG1, ASAH1, PYGL, AIF1, FCGR3A, PITPNM1, POU2F2, TIAM1, WDR11, CHST15, TLR4, NINJ1, GBP1, RXRA, DUSP6, ZFAND5, SAMSN1, IFITM1, FCGR3B, CLEC4F, CLEC12A, KIAA0513, ICAM2, CXCL16, GBP2, VASP, PECAM1, CORO2A, PRAM1, L1TD1, CFD, C5AR1, RAB3D, LIMS1, TCIRG1, UBXN11, CAMK1, SSH2, PLXNC1, FCN1, TCF7L2, CD300A, RNF144B, NBEAL2, RAB24, NAMPT, PELI1, KDM1B, SDCBP, IL12RB1, BACH1, FOXO1, PRMT2IP, SLC44A2, IFNGR2, MARCKS, IFI6, GNS, BID, CX3CR1, LGALS3, PTPN6, KLF3, FCAR, NAAA, CTSS, FTL, BLVRA, EVL, FCGR2C, TSC22D3, CSK, IRF1, PTPRC, TMEM176B, RASGRP4, ABHD3, CALML4, PIK3AP1, LILRA6, PDLIM5, HSBP1, SIRPB2, P2RX1, CD68, S100A11, SCIMP, ITGB1, MBD2, TBCD, TBC1D8, MSN, ARAP1, ARRB1, CDH23, PDP1, BCL2A1, ATP1B3, TMEM134, SASH1, SYTL1, PHTF2, RAB37, TMBIM1, WDFY1, CABP4, ITM2B, AP2A1, TMEM154, TXNIP, CCPG1, FGD4, DPEP2, HLA-E, DENND3, DENND5A, GPR155, CASP4, SMAP2, ARL4A, PLEKHO2, CD79B, AMPD2, FLNA, RNF149, ITGAL, GPBAR1, CSF1R, GIMAP1, SWAP70, DMXL2, C19orf38, MCTP1, SLC7A7, ISG15, PIK3IP1, TKT, CYTIP, RAP1B, SIDT2, PPM1F, IRAK3, SVIL, PTP4A3, DRAP1, ZEB2, PTGER4, SNX18, SIRPB1, RAB10, AGTRAP, S100A4, DDX60, TAGLN, CD300LF, NFKBIZ, PTGER2, CLEC7A, RALB, CPPED1, ABCC3, SH3BP2, STX11, UPP1, NECAP2, PAG1
Column: Table2.xlsx-Fig_4H_Villani_et_al-Unnamed_9

Genes (251): RAB3D, RAP1B, HSBP1, MCTP1, HMOX1, DENND5A, MAFB, S100A11, ARRB2, RAB37, TLR2, DNAJB1, STX11, IRAK3, UNC13D, NPL, SMAP2, NAP1L1, PIK3IP1, S100A4, CABP4, IMPDH1, FLNA, PLEKHO2, RAB10, SVIL, DDX60, ACOT9, ARRDC3, CPPED1, TCF7L2, WDFY1, ITGAL, TMEM134, TIAM1, GBP2, PAG1, LYST, PTGER4, TESC, NFKBIZ, CFD, SAT1, PPM1F, BACH1, CLEC7A, MARCKS, SLC44A2, FGD3, SWAP70, PSTPIP2, CD68, SCIMP, GBP1, MTSS1, CD244, PIEZO1, WDR11, ICAM4, TMEM11, GPR155, CKB, IFNGR2, CTSS, IFIT3, ZFAND5, SLC2A6, SLA, DMXL2, YPEL2, GIMAP2, PELI1, CSF1R, CCPG1, NINJ1, CD79B, GRAMD1A, TSPAN14, HCK, CLEC12A, NAAA, OAS1, TMTC1, VASP, RAP1GAP2, DPEP2, PDLIM5, EHD1, PITPNM1, PYGL, IL12RB1, EVL, PECAM1, IFI30, NFAM1, CHST15, SASH1, RNF144B, SDCBP, GNS, FGR, BIN2, C5AR1, PDP1, SYTL1, ITGB1, TBC1D8, NR4A1, SOD2, PHTF2, NAMPT, HK1, TMC6, STXBP2, KLF11, TUBA1A, PIK3AP1, TIMP1, FCAR, TKT, ARRB1, ARAP1, UBXN11, PTPN13, BLVRA, SLC31A2, PRMT2IP, VPS53, TBXAS1, NADK, TLR4, CSK, ISG15, LCP2, PNPLA6, KIAA0513, HK3, SNX18, CD52, RXRA, ALOX5, DNASE2, FGD4, GLUL, MAP3K1, PLXNC1, CX3CR1, NECAP2, SLC11A1, STK38, TBCD, SIDT2, PSAP, IRF1, IFI6, UPP1, GBP5, BID, MXD3, DOK3, RASGRP4, POU2F2, TXNIP, IFIT2, CALML4, RHOC, SGPL1, CYTIP, DENND3, AMPD2, TTYH3, MYOF, LRRC25, WSB1, PRAM1, ARAP2, CASP1, TAGLN, CDC42EP3, TLE4, ARHGEF3, TYROBP, PTGER2, DOK2, CAMKK2, P2RX1, KDM1B, INSIG1, CSGALNACT2, FAM110A, CDKN1C, ICAM2, RNF149, RALB, ABCC3, KLF3, SIRPB2, SCPEP1, AIF1, MS4A7, SSH2, TNFRSF1B, BCL2A1, TMEM176B, LGALS3, LTA4H, MSN, ASAH1, TSPAN32, HEG1, NBEAL2, AP2A1, SPN, CCM2, PTPN6, ABHD3, DUSP6, C9orf72, FOXO1, PLIN2, LY6E, CAMK1, NUDT16, CLEC4F, DRAP1, ITM2B, VMP1, MBD2, MYO1G, P2RY13, NCF2, CORO2A, KSR1, GPBAR1, ZNFX1, CNIH4, ARL4A, GIMAP4, PTP4A3, CMTM7, VAMP5, LYN, RELT, PTPRC, SH3BP2, C19orf38, TCIRG1, STK10, DUSP1, TMEM154, SLC7A7
Column: Table2.xlsx-Fig_4H_Villani_et_al-Unnamed_10

Genes (73): CDKN1A, SLC35H1, DPYSL2, CCND3, MED12L, IRF4, RNF141, SP4, SLC41A2, ALDH2, RNASEL, SIGLEC6, ZEB1, RUNX2, TBC1D9, COQ7, STX18, CXCR2, PIM2, ADAM33, CX3CR1, ZNF789, RBL1, CD22, GNAQ, CD5, KLF12, LAX1, SLC20A1, TSEN54, MYO1E, SUSD1, TXN, USF2, PLAC8, SIGLEC1, BHLHE40, KLF4, SNRNP25, MGLL, CEP95, CD72, MECR, UPK3A, NDRG1, MRPS6, SLC4A3, ATP2B4, CD300LG, S100A10, SOX4, LGMN, PPP1R14A, MYH11, TNNI2, BIN1, ARHGAP18, BAIAP2, ATF5, AXL, SUCLA2, VASH1, CTSW, CD300LB, RAD1, TNFSF12, ENTPD7, THBD, SCN9A, HIP1, CDH1, DAB2, APEX1
Column: Table2.xlsx-Fig_4H_Villani_et_al-Unnamed_12

Genes (68): SIGLEC1, KLF12, NDRG1, ATF5, DAB2, ZNF789, ARHGAP18, LAX1, SNRNP25, CX3CR1, SUSD1, ATP2B4, ZEB1, SLC35H1, UPK3A, MYO1E, PPP1R14A, AXL, USF2, S100A10, GNAQ, RAD1, CDKN1A, CD72, ALDH2, RNF141, IRF4, MRPS6, STX18, TSEN54, LGMN, CD5, RUNX2, RBL1, CTSW, BHLHE40, SLC41A2, SP4, RNASEL, MYH11, CD22, COQ7, ADAM33, MED12L, SLC20A1, VASH1, SUCLA2, BIN1, SLC4A3, PIM2, ENTPD7, TNFSF12, TNNI2, SOX4, SCN9A, KLF4, HIP1, CD300LB, THBD, CEP95, MGLL, BAIAP2, APEX1, MECR, DPYSL2, CCND3, CDH1, TBC1D9
Column: Table2.xlsx-Fig_4H_Villani_et_al-Unnamed_13

Genes (305): CSNK1E, TMEM63A, TTC24, CSF2RB, ZNF527, VEGFB, TEX2, SELL, TNFRSF21, TPST2, NAPSA, PHEX, RREB1, UGCG, TRDMT1, QDPR, FCHSD2, SERPINF1, CCR2, ADAM19, SLC2A1, COL24A1, HERPUD1, TCL1A, ITPR1, ZBTB33, TSPAN13, DHTKD1, DCPS, SIVA1, C12orf75, SLC38A2, RRBP1, STT3A, SND1, SLC33A1, ST3GAL4, OGT, PFKFB2, ERN1, LRRC36, PACSIN1, TRAF4, MYB, NICN1, LRP8, PAFAH2, DUSP5, MEF2D, ASPH, TLR7, SLC7A5, TNFAIP3, SPIB, SLA2, CRYM, MAP4K4, SUSD1, PTK7, GAB1, DAPK2, PTCRA, HPS4, CLN8, SNRPN, SMC6, NPC1, KRT5, TRRAP, CNP, GPR183, CTNS, MZB1, TGFBI, STAMBPL1, ATP13A2, MAP2K6, STMN1, CCDC69, LMAN1, IRF8, DAAM1, TULP4, SLC3A2, DAB2, CUX2, PPM1K, BLNK, EFHC1, MDN1, IRF2BP2, ABCA7, PAIP1, HNRNPA1L2, S100PBP, ZDHHC4, GPM6B, TACC1, NOP56, RABGAP1L, OCLN, GAS6, PTPRS, DERL3, SP4, CD99, MIF4GD, PLXNA4, FLNB, PAPLN, LILRA4, CD164, MAP1A, PPFIBP1, ANKS3, GGA2, ABCA2, PDIA4, SCAMP5, SERTAD2, ITGAE, ARL6IP6, ABHD15, CEP135, SLC12A3, AHCY, IFI44L, SPCS1, PCMTD1, SNRNP25, TUBB6, RNASEH2B, SPNS3, CCDC50, CYTH4, TMIGD2, SYS1, NOTCH4, FUT7, SEC61G, FKBP2, PPP1R14B, PLAC8, CTSB, SSR4, NCF1, NPC2, TXN, FMNL3, CD2AP, ST6GALNAC4, SEC11C, MYBL2, FOXRED2, LIME1, PLP2, CYSLTR1, PARK7, TRAM1, DHRS7, TATDN3, SLC12A2, PCYOX1, MDFIC, PFKP, SEC61B, ATP2A3, ZFYVE26, SLC7A11, SPICE1, RUNX2, ALDH5A1, MS4A6A, HSP90B1, ADA, HIGD1A, LY9, ALG2, PHLPP2, CARD11, TBCC, N4BP2L1, SIDT1, P2RY6, UBA5, TP53I13, GZMB, PHC3, SCARB2, ZDHHC17, AHI1, PIK3CD, ERP29, KRR1, APP, USP11, NRP1, ABI2, OFD1, STRBP, IRF4, SIT1, MILR1, BCL11A, FAABTP, SBDS, LAIR1, IDH3A, POLB, EIF4A3, MAN2B1, BTAF1, RCL1, TAX1BP3, NFX1, MGAT4A, TPM2, DENND5B, B4GALT1, SPON2, FZD3, SORL1, SLC15A4, IGFLR1, CXCR3, ALOX5AP, CDCA7L, CCS, TSPAN3, ZFAT, SLC23A2, RNF5, TMEM109, LILRB4, AHNAK2, TBC1D4, IGFBP3, TASP1, EMB, NFATC2IP, EPHB1, KANK1, GALNT2, LAMP5, SETBP1, PPM1J, MCOLN2, NEK8, CLCN5, VAMP1, CRIM1, CYP46A1, SFT2D2, CLIC3, LTB, VIPR2, EGLN3, TP53I11, MRPL36, MFSD2A, PPARA, N4BP2, DSN1, UBE2J1, MAPKAPK2, TCF4, COBLL1, CMKLR1, RASD1, PLD4, NUCB2, NGLY1, LGMN, IQGAP2, CREB3L2, MAGED1, P2RY14, PDCD4, SLC20A1, RNASE6, BEX4, PTPRCAP, DPPA4, ITM2C, SLC38A1, SEL1L3, MYO1E, TGFBR2, TXNDC5, GAPT, P4HB, PPP6R1, IRF7, SCN9A, RNASET2, GLCE, SEC61A1, SULF2, KIRREL3, SMPD3, SGSM3, ST3GAL2, USP24, ITPR2, GNG7
Column: Table2.xlsx-Fig_4H_Villani_et_al-Unnamed_15

Genes (284): EPHB1, ATP2A3, FKBP2, NICN1, SERTAD2, SND1, CUX2, SLC2A1, MILR1, PAFAH2, DERL3, NFX1, MGAT4A, POLB, SSR4, VIPR2, GNG7, PHC3, ST6GALNAC4, CTSB, CNP, FUT7, CD2AP, PFKFB2, P4HB, P2RY6, CYP46A1, SORL1, ST3GAL4, SLC38A2, ARL6IP6, EMB, TRAM1, ERN1, PPARA, LMAN1, PPP1R14B, UBE2J1, HSP90B1, SIDT1, NPC2, MRPL36, N4BP2, SLC12A3, C12orf75, LRP8, AHI1, TGFBR2, SPNS3, TSPAN13, ABCA2, GAPT, SCARB2, PLD4, BTAF1, PHLPP2, SCAMP5, PACSIN1, USP24, KANK1, MYB, IDH3A, IRF8, S100PBP, MFSD2A, ZDHHC17, CCDC50, BEX4, PAIP1, SMC6, SEL1L3, TNFRSF21, CEP135, SFT2D2, SEC61G, MYBL2, TGFBI, ADAM19, MAP2K6, OGT, SNRNP25, TXNDC5, GGA2, MAN2B1, MZB1, PLXNA4, SPICE1, PARK7, MAP1A, HPS4, EIF4A3, COBLL1, SLC38A1, LTB, ZBTB33, ZDHHC4, SUSD1, RNASE6, SLC15A4, ALG2, PHEX, ASPH, IRF2BP2, MAGED1, GAS6, CTNS, PTPRCAP, QDPR, PTK7, CD164, IGFBP3, ALOX5AP, MDFIC, ITM2C, NOTCH4, FZD3, TPM2, CYTH4, TBCC, TCL1A, STAMBPL1, PTPRS, TRRAP, EGLN3, KRR1, CLIC3, CLN8, IFI44L, RNF5, PFKP, RNASEH2B, SGSM3, GAB1, DCPS, TASP1, NFATC2IP, MCOLN2, EFHC1, TNFAIP3, ALDH5A1, DAAM1, CCR2, FCHSD2, CRIM1, SLA2, GALNT2, ITGAE, P2RY14, RASD1, ZNF527, GPR183, NCF1, CCDC69, DUSP5, ZFYVE26, BLNK, STMN1, TRAF4, LRRC36, SERPINF1, SELL, TBC1D4, VEGFB, PIK3CD, CSNK1E, SEC61A1, UGCG, DSN1, TEX2, DPPA4, CYSLTR1, ANKS3, NGLY1, NOP56, CMKLR1, TMIGD2, SP4, KRT5, PPP6R1, APP, LY9, SLC23A2, SLC3A2, NAPSA, SPON2, TP53I13, SIT1, SMPD3, TCF4, PCYOX1, PPM1K, MEF2D, FOXRED2, CREB3L2, PAPLN, SETBP1, TAX1BP3, MYO1E, TUBB6, TATDN3, SPIB, CSF2RB, PTCRA, ST3GAL2, CRYM, RUNX2, DHRS7, STRBP, ZFAT, ATP13A2, TMEM109, DAPK2, ABCA7, IRF7, TTC24, DAB2, B4GALT1, FLNB, ADA, SLC12A2, NPC1, SIVA1, NEK8, LIME1, SLC20A1, TRDMT1, ITPR2, SEC11C, LGMN, COL24A1, HERPUD1, PDCD4, PPM1J, HIGD1A, KIRREL3, IQGAP2, IRF4, SCN9A, RABGAP1L, SYS1, DHTKD1, PDIA4, ERP29, UBA5, LAMP5, CCS, CXCR3, MAPKAPK2, PPFIBP1, MIF4GD, SBDS, PCMTD1, MAP4K4, SLC33A1, SEC61B, TMEM63A, SNRPN, CLCN5, NRP1, TSPAN3, CARD11, USP11, ABI2, AHCY, MDN1, SPCS1, STT3A, SLC7A5, ABHD15, GZMB, FMNL3, OCLN, TLR7, TP53I11, RRBP1, SULF2, ITPR1, SLC7A11, DENND5B, N4BP2L1, CDCA7L, FAABTP, GLCE, BCL11A
Column: Table2.xlsx-Fig_4H_Villani_et_al-Unnamed_16

Genes (190): GAS2L3, GIPR, HDX, CD1C, AIG1, NFATC2, BACH2, ETS2, AGPAT3, SULT1B1, TG, CENPA, ZNF804A, GSAP, TNFRSF10B, BEST1, NLRC4, ENTPD1, TMCO4, S100Z, CCSER1, ITGAX, GBP3, SERINC5, DTNA, MPP7, RIN3, HEATR5A, SVIL, ICA1L, TCEA3, ST18, MEAK7, MTHFD1L, ABCB4, TTC8, SLC16A1, IL7, PLCB2, PADI2, OPRM1, GRIK1, CD200R1, NFAM1, C2CD2, CD83, HTR7, WDFY3, NOL4L, EPSTI1, MAP3K20, EFNB1, CAMK1, SP140L, LYST, ITSN1, NCKAP5, CYSLTR2, EPB41L2, ZBP1, PPARGC1B, TLR5, RASSF4, LPCAT2, ASAP1, SNX30, NOD2, CA2, CRYBG1, ADAM8, TMEM131L, CLEC17A, TESPA1, CD300E, DHRS9, MS4A7, KCNK13, LRMDA, CC2D2B, ARSG, RBPJ, CD1E, OAS3, SLC35F2, COPG2, TMEM273, SCIMP, MS4A4E, STON2, ZNF532, ATP1B1, GPAT3, DOCK5, PIK3R6, CST7, PARP14, ARHGAP22, DISC1, SLC49A4, ZBTB46, DEPTOR, JHY, TENM4, PER1, TLR3, ADAM28, CYBRD1, SESTD1, INKA2, CX3CR1, TENT5A, FRRS1, XAF1, RAB20, MAP7, AKAP7, PTGER4, SEZ6L, RNF24, PKIB, LRP1B, FCGR2B, TMEM154, TBL1X, RTN1, ENHO, FLVCR2, GBP4, IFIH1, COL9A2, GBP1, ZNF503, TSPOAP1, MICAL3, EFHC2, PHC2, MOB3B, PCNX2, CD86, AOAH, ITGAM, IPCEF1, PTGS1, SLC2A3, ULK2, TNFAIP2, DENND3, CLIC2, VIPR1, MAST2, MSR1, RUNX3, ADGRG6, IL1B, CLMB, CLIP2, NLRP3, HNRNPLL, PSTPIP2, SPECC1, IL1R2, IQCN, PITPNC1, BASP1, PDE4A, ATP8B4, DENND1A, CACNA2D3, PPFIBP2, PAK1, FBLN2, RAB37, PLXNC1, UBASH3B, SLC8A1, GABBR1, ERP27, LST1, HSPA6, ALOX5, INSL6, CD5, GPRIN3, SCLT1, UGGT2, SP140, MPZL3, PDLIM1, MYO1D, MEFV
Column: Table2.xlsx-Fig_4I_Lubin_et_al-Human_dendritic_cell_subset_gene_signatures_from_Lubin_et_al_2024_dataset_re-analyzed_see_Material_and_Methods_converted_to_pig_gene_names_or_Ensembl_ID

Genes (179): SP140L, SERINC5, IL7, PKIB, EPSTI1, OPRM1, ABCB4, RASSF4, ADGRG6, TNFAIP2, DEPTOR, CC2D2B, MSR1, RIN3, TENT5A, ARSG, CAMK1, CCSER1, GIPR, TLR3, UBASH3B, CYBRD1, RAB37, IPCEF1, TENM4, IFIH1, LST1, SCIMP, GPRIN3, CYSLTR2, TMEM131L, MTHFD1L, ZNF503, PDLIM1, CD300E, PDE4A, SLC8A1, EPB41L2, PARP14, AKAP7, NOD2, GPAT3, AOAH, LPCAT2, MPZL3, CD83, SLC2A3, PPARGC1B, HSPA6, NLRC4, PER1, NFATC2, CACNA2D3, ERP27, INSL6, SESTD1, PTGS1, PLCB2, AGPAT3, SVIL, GBP3, PADI2, RUNX3, SNX30, NLRP3, RTN1, PHC2, IL1R2, TMCO4, PAK1, PTGER4, TSPOAP1, MEFV, HTR7, MAST2, COL9A2, ITGAX, DENND1A, TESPA1, FLVCR2, COPG2, CLIC2, VIPR1, TCEA3, ULK2, ZBP1, EFNB1, UGGT2, ZNF804A, SCLT1, ADAM8, PITPNC1, NFAM1, NCKAP5, TMEM154, MS4A7, ENTPD1, CD1E, JHY, LYST, CD200R1, CST7, DENND3, SLC35F2, ASAP1, ATP1B1, AIG1, ATP8B4, BACH2, SULT1B1, GBP4, MICAL3, CD5, MAP7, ALOX5, CLMB, ST18, RAB20, PIK3R6, GABBR1, MPP7, GBP1, XAF1, ZBTB46, C2CD2, SLC49A4, SPECC1, ENHO, LRP1B, ZNF532, WDFY3, CD1C, STON2, CX3CR1, GRIK1, MEAK7, PSTPIP2, MAP3K20, ITGAM, CLEC17A, ICA1L, HDX, TMEM273, DHRS9, CD86, HNRNPLL, TNFRSF10B, TG, SEZ6L, GSAP, CENPA, MYO1D, ADAM28, S100Z, ITSN1, OAS3, LRMDA, CA2, MOB3B, EFHC2, TLR5, CRYBG1, INKA2, PPFIBP2, RNF24, ETS2, DOCK5, RBPJ, PLXNC1, DISC1, ARHGAP22, FBLN2, TTC8, GAS2L3, DTNA, KCNK13, FRRS1, BEST1, NOL4L
Column: Table2.xlsx-Fig_4I_Lubin_et_al-Unnamed_1

Genes (954): NOTCH4, LTK, LTB, EFCAB7, ZNF519, PAIP1, CCDC191, PARD6B, SMYD4, ACP5, PRR7, COMMD10, OGT, CUEDC1, SH3RF3, FAM177B, CEP290, SMOC1, ZNF813, RIPOR1, ALDH5A1, CYP4V2, FECH, BCL7A, LMAN1, MMRN1, PROC, ARMC5, GPR183, EPHA2, MMP23B, S100PBP, NRP1, PPP1R15A, ARL5C, DAAM1, FCHSD2, GFI1, SINHCAF, SMARCB1, KANTR, PPM1K, MTMR2, ZNF70, RFLNB, KDM5D, BLNK, RAP1GDS1, GNG7, PIGN, SEC61A2, IRF2BPL, CCDC183, CDCA7L, CHAMP1, RAD18, ELL, STRBP, NUP160, SLFN11, STK32B, ABCA2, ZBTB10, PBX3, SPICE1, CYFIP2, SLC35E3, RAB15, SCYL3, PLCXD2, SEPHS1, IQGAP2, SPATA13, RCL1, TBC1D10A, PDIA4, CLIC3, DNASE1L3, TPM2, KIAA0513, PLVAP, MYBL2, CFAP44, TFPI, ADGRG5, ATP13A2, LAMP5, DYRK3, TET1, CAPN15, VIPR2, EAF1, MAFK, KANK1, ZNF107, ZNF395, EIF4ENIF1, FBXL13, LRRC26, DSTN, SPDL1, KCNK17, TCF3, RASSF8, ITCH, RUNX2, STT3A, HIBCH, RAB40B, TNFRSF21, LILRA4, UBE2J1, NIBAN3, TRMT11, RMC1, ASAP2, CCDC50, YPEL1, CRYM, CEP162, DYRK1B, MTR, SORL1, MRNIP, BEND6, WDR19, UBE2E3, IDH3A, CUX1, AKR1C3, TFEC, PHLPP2, PCNX1, SLC35A3, SLC15A2, RORA, CTNS, IGF1R, SELENOS, DCAF6, SHD, TMEM63A, PLD4, ARHGAP17, SUPT3H, CERS4, IL3RA, ALG1L2, DTX4, SPIB, OCIAD2, DTNBP1, CA8, ENTPD7, GPM6A, MROH9, PAM, CEACAM21, SAP130, OPHN1, USF3, PLPP1, AKT3, TNRC6C, TRAF3, SLC18A2, SNCA, ZMYM2, CYYR1, EGLN3, SEPTIN1, MANF, NME8, IKZF1, SMIM5, SCARA5, DTX2, TXNDC5, IFIT2, TBX19, MYO1E, KAT2B, LILRB1, CGAS, NUS1, NDUFA9, HERC5, MGAT4A, ZFAT, TOP6BL, AHI1, GUCY2D, TTC39A, SCARB1, MORN1, ABHD17B, SELPLG, TCP11L1, ZDHHC14, IFT80, GCNA, BCL11A, KCNH8, SAMD12, MXI1, DCK, PXDNL, TDRD3, ZNF506, ESR2, SHQ1, HIGD1A, ATP8B2, LRRC36, CBFA2T3, FANCC, FANCD2, FAM221B, SLC22A23, MORC4, PLEK, FAABTP, SENP6, SLC25A46, RUBCNL, KLHL6, PCDH9, CCDC186, CSRP2, PRH1, DIPK1A, ST6GALNAC4, AOPEP, IRF4, GLCE, TRRAP, MAP2K6, NDRG1, CD79A, LHFPL2, L3MBTL3, DNAJC1, GRAMD1B, FIP1L1, MAGED1, BTG2, IRF8, FUT8, MOB1B, RTTN, CUBN, C12orf75, PLAAT3, ANKRD53, HIVEP1, SCAI, SYCE1L, SRC, PPARA, COL24A1, VEZF1, DAB1, P2RY14, DENND5B, GARNL3, DAG1, OVOL2, METTL15, KLHL23, SLC7A5, CLN8, APP, IFNAR2, POMGNT1, ARHGAP12, HELLS, CHML, C11orf65, SLC9A7, SVIP, USP11, EEF2K, RBMS3, ASPNAT, FBXO31, MYO18A, PDCD2L, POLE, DPPA4, ZNF10, CD4, PIK3CD, GPATCH11, PIP5K1B, BSPRY, CREB3L2, BCL2L1, CTSC, DPH6, NBEA, NEK8, FAAH, JAKMIP2, STMN1, USP46, GALNT2, PACSIN1, SLC1A4, COBLL1, PNOC, TNFRSF17, MAPKAPK2, ADGRB3, PRXL2A, WNT10A, KMO, AGPAT5, DNM2, FNBP1L, SPCS3, FMNL3, TUT4, RBPMS, CD2AP, TBC1D4, CNP, MZB1, ATP8A1, ARHGEF7, SNTA1, TULP4, IQSEC1, GAS6, SEMA3C, CDYL2, NFX1, ADGRA3, ADA, SLC12A3, TCL1A, ORMDL3, SCN9A, LMO7, ST6GALNAC6, RPA1, SNX9, FPGS, ZDHHC17, SCAMP5, ZNF215, FBXW4, COL23A1, FOXRED2, SLC38A1, SLC2A1, CD164, WDPCP, TRPM2, SLC35F3, TM9SF2, MED26, PPP1R16B, SLC12A2, HS3ST1, ALG2, IFNAR1, CHRM5, SIDT1, BLK, IMMP2L, RABL2A, PHC3, DMXL1, ARHGAP42, ANKRD23, STAT4, EPS8L2, TBL1XR1, GNB5, EXT1, NIPA1, DAB2, SLC44A2, PI4KA, PLAC8, SDK2, MIPEP, AGBL3, SP4, CRPPA, ANKAR, GPR39, CEP97, FUZ, TTPAL, ARID3A, CADM4, NLRP2, AZIN2, PRMT7, BCAS4, TLR7, TMEM53, SLC33A1, QDPR, RBL1, MTMR1, GLCCI1, UMAD1, YPEL5, CYSLTR1, TLR9, COL26A1, HS3ST3B1, MTCL1, RNF19A, CRIM1, SLC2A4RG, FAM241A, FANCM, RASGEF1B, OPN3, IQCE, PALD1, SERPINF1, TBC1D8, PDZRN3, CCR2, PARP10, PFKFB2, NPC2, DNAJC9, MDFIC, HSP90B1, ARRDC5, PTGDS, GTF2IRD2B, ZNF682, SIT1, MYO9A, TRAF4, TCF4, ALOX5AP, KCTD5, TMEM38B, RNF11, PTPRS, PCED1B, AUTS2, ABCD2, ABI2, ARID1B, SLC4A5, GSDMB, LANCL1, PCM1, RMDN3, RABGAP1L, VASH2, DPP4, RHBDF2, CYTH4, RAB38, DNMT3A, SPTBN1, N4BP2, TGFBR2, TACC1, SMPD3, SYNRG, AKAP19, KLHL13, SEMA4D, TM7SF2, CNR2, GAB1, SAV1, GUCY1A1, LAIR1, SPRED2, SLC7A11, HERPUD1, CCDC102B, SEC23A, CRADD, PHEX, SLC9C2, TSPYL2, ZNF438, BAHCC1, SMARCAL1, MREG, REPS1, CPLANE1, LAMP1, LCNL1, SLC20A1, AMIGO2, DUSP5, ERO1B, ODC1, ASCC1, DTWD2, GRIP1, TRAF1, GPR174, TEX2, MAST3, C9, ST14, GGH, GAB2, ZNF852, KCNA5, TGFBR3, ERCC6L2, RAD51AP1, ARHGAP18, FCRL5, PTCRA, ZNF556, PRR5L, CHPF, SUSD1, NEMP1, AACS, CUL4B, DERL3, PCYOX1, SERPING1, FAM117A, LRRC69, CD68, LYSMD2, RNF122, SENP2, CYTH3, CMKLR1, GMCL1, ELMO2, MDN1, MAP9, CBX6, SLC15A4, DNAH11, KIFAP3, PEX5, ATP2A3, BTBD3, KIF20B, ADAM19, GMPPB, CXCR3, CARD11, SCMH1, ZNF608, ASIP, ZDHHC4, BRCA2, LRP5, ZMYND11, KHDRBS2, ZNF175, TPST2, MTURN, PPM1J, FAM227B, GLT1D1, FAM13A, TP53I11, DSN1, ZDHHC13, PBXIP1, LLGL2, MEX3C, SYCP2L, TMEM132B, RAPH1, TTC28, RALGPS2, CEP126, COBL, SLC25A42, CHST15, NADK, MRTFB, MIB2, PIP5K1A, ABCG1, APBB1IP, ODF2L, C19orf81, KATNAL1, SEL1L3, MAP3K2, SEC11C, COLGALT1, FANCI, MSRB3, FAM81A, SLC39A6, NAALADL2, GGA2, GSTCD, SLC67A2, POLB, ZNF736, RASD1, UGCG, PRAG1, ZRANB3, CCDC7, XBP1, USP24, HHAT, RECQL5, GPM6B, SPATS2, STARD13, RUBCN, PARVB, CCDC138, GZMB, ERLN, ITM2C, SLC35E2B, MNAT1, ZBTB33, SLAIN1, ULK1, KPTN, ZNRF2, ZNF888, EIF4A3, CPED1, AMN1, LAMC1, CYP46A1, TMEM268, INPP4A, KIZ, CASZ1, JAZF1, FYCO1, ENPP2, KCNK1, ZNF595, MME, ENTPD4, STAP1, P3H2, VPS13A, CCDC69, KCNK10, HYOU1, FLNB, IRF7, ARPP21, CYBB, ETS1, EPDR1, SMIM3, MEF2D, SLC2A11, TMCC1, MROH8, TPD52, RHOH, ANKRD36B, ASPH, PAPLN, FAM169A, USP9Y, INTS6, CSF2RB, ARMH1, TMEM263, STAMBPL1, DMXL2, CUX2, NECTIN1, TMEM39A, ATAD5, PAFAH2, SOX5, ZNF587B, RPS6KA2, SDHAF3, FEZ2, ZDHHC21, MCOLN2, WWOX, P2RX1, DRD4, BCKDHB, DNASE2, CYP2U1, IRF2BP2, PFKP, GPRC5C, DNAJB9, IFI27L1, CCDC146, NPC1, CBLB, CENPV, ANKRD36, DCBLD2, RIMS3, FZD3, C5orf34, ALG9, ADK, NLRP7, TBC1D32, CORO1C, SLC38A6, SRPX, SETBP1, LMNB2, TTC24, IKZF2, RAP1GAP2, TUBB6, USP40, ZFYVE26, ZHX2, ZMAT1, ZNF521, EXD2, PRIM2, CCR3, AVEN, ACTA2, PMM2, HSPA13, PTPRM, ANKRD28, RALGPS1, RRBP1, MYBPC2, SLC35F1, SLC37A1, LRP8, CCDC152, ST3GAL4, NUCB2, TBC1D19, SFMBT2, BCLAF3, SMC6, GPX7, CERS6, MDC1, ZNF589, PLXNA4, LRGUK, LIMD1, ST3GAL2, WASF1, SH2D3C, TRAM1, LIME1, EIF2AK3, SPON2, MAP1A, TBPL1, HLTF, AFF3, AMDHD2, TASP1, RUFY4, LMTK2, SPCS1, CEP120, CLCN5, PGM2L1, ZNF791, SLC29A1, CSNK1E, SLA2, FHL1, TCEAL9, SIRPB1, TARBP1, RGS7, SEMA5A, ABCA5, KLHDC1, CHD9, ANKRD12, TUBG1, NFAT5, SCARB2, CCDC18, KIRREL3, OFD1, ATP10A, PCNX4, KPNA5, CD320, PLEKHD1, ITPR2, CSGALNACT1, TLE1, METTL8, RPH3AL, SEC61B, VPS45, TSPAN3, MPEG1, SEMA6A, SH3D19, GLT8D1, KLHL27, PCMTD1, LEMD3, TTC39C, PGM3, SFT2D2, ACAD11, ENOSF1, CXXC5, ZSCAN16, METTL25, TMIGD2, MAN1A1, BAIAP2L1, SCML2, FAAH2, PRKCB, CEP112, PIAS3, IFNLR1, AP3S1, OBSCN, CLEC4C, RHEX, SCT, E2F5, CDC14A, CD36, CLMN, UHRF1, RNF121, CNTROB, SGSM3, SLC2A8, PAG1, PMEPA1, GTF2IRD2, BDH1, MLLT1, AR, KLHL33, DACH1, MED12L, TMEM135, KLHDC4, PACS2, CCDC14, MCC, NIN, GAPT, SSX2IP, SNRPN, APLF, PIK3AP1, MALRD1, EDRF1, N4BP2L1, MOGAT1, PAIP2B, LY9, RMDN2, DCLK2, ROR1, NUDT17, CYB561A3, GIMAP8, ZNF827, NGLY1, DAPK2, TEP1, DBF4B, FERRY3, MOXD1, CDYL, PPP1R14B, ADAM22, ALMS1, B4GALT1, PPCDC, PPP2R5C, ZDHHC23, BTLA, BET1, CIB2, SNX18, LBH, PLCB4, KCNG2, LZTFL1, YLPM1, HACE1, THUMPD2, PDCD4, RDH13, NCF1, SND1, MYB, GEN1, XXYLT1, PTK7, DHTKD1, TSPAN13, RHBDD1, MCM6, MYEF2, COG3, PDIA5, FNDC3A, STOX1, MGAT5, CKS2, TBC1D14, AEBP1, CSNK1G3, JCHAIN, FUT7, KCTD19, RIOX2, VEGFB, ABHD15, MAP4K4, PDE4B, TATDN3, NDST2, ARAP2, ALDH7A1, ACVR2A, ANKRD36C, IGF2R, BTG3, EPHB1, FBXO16, CEP78, JADE3, ACSL3, ERN1, CEP128, ZNF500, ARID2, ZNF569
Column: Table2.xlsx-Fig_4I_Lubin_et_al-Unnamed_3

Genes (902): ATP8A1, GCNA, TET1, TGFBR2, DNASE2, DERL3, GLT8D1, ARMH1, CCDC102B, SGSM3, LLGL2, BLK, P2RX1, SLC1A4, ETS1, DYRK3, NUP160, TTC28, SLC12A3, ZNF736, PIP5K1A, TXNDC5, PFKP, LRP8, S100PBP, DBF4B, SPDL1, PHEX, TMEM135, QDPR, FIP1L1, NDST2, CDYL, SNX9, IKZF2, DCLK2, SLC35E2B, KLHL33, AR, KIRREL3, RFLNB, LZTFL1, CYTH3, PBX3, SEL1L3, SVIP, ZNF175, LRP5, NAALADL2, TOP6BL, CHD9, WWOX, SLC29A1, WDPCP, CORO1C, TRAM1, DYRK1B, TEX2, STAT4, LAMC1, FUZ, ABCA5, CYTH4, NADK, AEBP1, MOXD1, ESR2, DAG1, CD320, TUBB6, TCF3, DPH6, SNRPN, PHLPP2, TCEAL9, RAB40B, ROR1, RALGPS1, SCARB2, GAPT, GSTCD, GARNL3, AVEN, ABCA2, DHTKD1, IFI27L1, DSTN, BAHCC1, TSPYL2, SCN9A, DUSP5, METTL8, KLHDC4, CCR2, HIVEP1, GAB2, SINHCAF, PIK3CD, SERPINF1, COL23A1, SNTA1, CA8, EPDR1, CCDC186, ACP5, CYB561A3, GPR39, PLCXD2, SLC12A2, RNF19A, PAIP1, BTG2, SLC35E3, BDH1, ZMYND11, SLC15A2, NCF1, KAT2B, JAZF1, TASP1, EPS8L2, RUNX2, EGLN3, TP53I11, CIB2, C19orf81, ODC1, ACAD11, LYSMD2, ZNF569, PCED1B, FNBP1L, GPRC5C, HYOU1, MED12L, SPATS2, ARID1B, ZNF395, MAP4K4, PPP1R16B, MAN1A1, PRXL2A, GGH, CYP2U1, LAMP1, NRP1, INTS6, PPP2R5C, FERRY3, MAP1A, SCML2, METTL15, SORL1, ZNF215, ZFYVE26, RNF122, HELLS, PDIA4, PLAAT3, PRMT7, AMN1, FAABTP, LMAN1, RBMS3, CD79A, ANKRD12, ZDHHC14, DTNBP1, KCNK1, AKR1C3, FLNB, PAFAH2, OPN3, C9, CPED1, PPM1K, TTPAL, SLC15A4, OBSCN, ENTPD4, ALDH5A1, RAD18, THUMPD2, SLC22A23, ELMO2, ASIP, SYCP2L, FANCM, GUCY1A1, CEP97, SLC44A2, MALRD1, HS3ST3B1, PDE4B, GLT1D1, ENTPD7, OPHN1, UGCG, CSRP2, SPON2, LILRB1, SNCA, CTSC, BCKDHB, CLN8, CCDC191, MAFK, PEX5, SOX5, CYP46A1, USP46, INPP4A, PTCRA, STOX1, MAST3, AZIN2, FAM177B, IFT80, SND1, TTC39A, ZDHHC13, MDN1, SUPT3H, FAM13A, SIDT1, HIBCH, FBXL13, CYSLTR1, MME, ST6GALNAC4, FOXRED2, FECH, FPGS, TMEM63A, WDR19, MMRN1, AGBL3, P2RY14, OCIAD2, L3MBTL3, NEMP1, COL24A1, AMIGO2, COL26A1, DMXL1, SLC7A5, GAS6, PPM1J, RHBDD1, P3H2, RECQL5, ANKRD36B, ZNF589, IRF8, DPP4, BCL7A, RIMS3, ZRANB3, GNB5, ATAD5, ZNF595, TTC24, MMP23B, KCNG2, ATP13A2, DTX4, CEP128, POLE, SEPTIN1, PALD1, TCL1A, KPTN, GMPPB, DNMT3A, RHBDF2, CLIC3, SLC38A1, CEP162, ANKRD36, ANKAR, ZNF852, RPA1, FUT7, MSRB3, CERS4, MTURN, FZD3, LHFPL2, KCNK17, MLLT1, COG3, MYO9A, RAP1GDS1, ZNF521, TTC39C, COLGALT1, MYB, ALG2, SLC39A6, IRF2BPL, PRKCB, ANKRD28, KIAA0513, SLC18A2, SDHAF3, MZB1, SEMA3C, RABGAP1L, ERCC6L2, SMARCB1, YPEL1, MAP2K6, CDC14A, GRIP1, SMIM3, BTBD3, SFT2D2, ZDHHC23, KANK1, IKZF1, MROH9, SLC25A42, METTL25, ZDHHC17, TLR9, NECTIN1, RRBP1, VASH2, NPC1, ZBTB33, SHD, RHOH, BET1, SYNRG, LBH, PAPLN, EPHA2, ZNF107, PLEKHD1, KLHL6, PI4KA, PARD6B, RASSF8, NPC2, CBFA2T3, TBX19, RUBCN, SFMBT2, BTLA, MTMR2, CCDC18, CLMN, ADAM19, NIBAN3, ZNF70, ARID3A, CCDC69, RDH13, TRRAP, ATP10A, ABCG1, GPR174, ARID2, AKAP19, ZDHHC21, LTB, PRR7, SCARB1, MCOLN2, ERLN, EXD2, TATDN3, NDUFA9, SLC38A6, RUFY4, MNAT1, CNR2, GFI1, PACS2, SAV1, MED26, SH3D19, SLC37A1, CSNK1G3, TRAF1, CD164, TBPL1, SLC25A46, SELENOS, PTGDS, CHST15, EEF2K, GPR183, FAAH2, ZNF438, DRD4, CCDC138, JADE3, ALG9, CTNS, PCYOX1, CCDC14, CASZ1, TRPM2, IRF4, DAB2, ADGRA3, LIME1, IFNAR2, SLC35A3, HS3ST1, KCTD19, UBE2E3, PXDNL, STK32B, RORA, RPS6KA2, HSPA13, IFNLR1, ALDH7A1, TMEM39A, ZNF888, RIPOR1, SPCS1, FNDC3A, ASPNAT, NEK8, ODF2L, PRIM2, DSN1, XXYLT1, TM7SF2, BEND6, NIN, BTG3, SLC4A5, GEN1, PCNX4, PLEK, PAIP2B, GLCE, SLC7A11, CHAMP1, TNRC6C, RPH3AL, SP4, BCLAF3, ZNF791, NOTCH4, PFKFB2, ARHGAP18, LANCL1, CLCN5, TMCC1, MANF, KMO, PTPRM, USF3, LRRC26, HHAT, PARP10, SCYL3, CMKLR1, SEC61A2, SMC6, KDM5D, RTTN, TMEM268, SEMA6A, C11orf65, SMYD4, TARBP1, ELL, IGF1R, PDZRN3, MGAT5, BCL2L1, DPPA4, ZHX2, NLRP7, TUT4, LIMD1, ITM2C, GGA2, PCMTD1, HACE1, ARHGEF7, TBC1D10A, PLVAP, PDCD4, TMIGD2, ZSCAN16, DNAJC9, CYBB, SLC2A8, ABHD17B, SLC2A11, ABCD2, AGPAT5, DMXL2, AACS, SERPING1, USP11, SLC35F3, RASD1, KCNK10, IFIT2, IMMP2L, EIF4ENIF1, NUS1, CYYR1, CADM4, HERC5, EXT1, MGAT4A, ASAP2, AHI1, SMIM5, SIT1, E2F5, SLC20A1, GPX7, MDFIC, DACH1, CREB3L2, DTWD2, ARHGAP17, ADGRG5, FBXO31, CEP290, CERS6, TMEM263, SPIB, JAKMIP2, MOGAT1, ACTA2, KLHL23, DCK, SENP6, FAM81A, N4BP2, VPS45, ZNF682, TDRD3, ARHGAP42, ABHD15, ZNF506, SLC67A2, ERO1B, NME8, CFAP44, VEZF1, ATP2A3, TFEC, MYO1E, MCC, CCR3, CSF2RB, PIP5K1B, RNF11, ABI2, CRIM1, CCDC50, LAMP5, RGS7, RMDN3, ZNF10, LMO7, SSX2IP, PGM3, CEP120, STMN1, PACSIN1, FAAH, MTMR1, FBXO16, PCNX1, ADA, MXI1, SLC35F1, DAPK2, IRF2BP2, COMMD10, EIF2AK3, PPCDC, PBXIP1, FMNL3, XBP1, IL3RA, SUSD1, TUBG1, IRF7, IGF2R, SPTBN1, RIOX2, CDCA7L, PDCD2L, PHC3, KCNH8, PGM2L1, LY9, ANKRD36C, PIK3AP1, CBX6, DAAM1, CEP78, RUBCNL, CUX1, MAGED1, IQCE, ADK, HIGD1A, PTPRS, MYO18A, PAG1, FAM169A, ARRDC5, GAB1, MREG, SEMA4D, REPS1, VPS13A, BSPRY, BCL11A, CEP112, NDRG1, ULK1, CHPF, IQGAP2, ZMYM2, CENPV, ACVR2A, TRAF3, RBPMS, ENPP2, RBL1, OGT, ANKRD53, ST14, PPARA, FANCD2, CNTROB, POLB, RMC1, CCDC183, NGLY1, BAIAP2L1, FAM221B, LEMD3, SLAIN1, DIPK1A, EIF4A3, RAB15, POMGNT1, SMOC1, ORMDL3, PPP1R15A, GALNT2, MAPKAPK2, CGAS, PPP1R14B, FAM227B, ITPR2, AMDHD2, SMPD3, CLEC4C, FANCI, TSPAN3, PARVB, SRPX, CAPN15, RALGPS2, GPATCH11, MYBPC2, KANTR, EPHB1, PCDH9, USP40, IDH3A, FCHSD2, ST3GAL4, ST3GAL2, CD4, BRCA2, STT3A, ADAM22, HLTF, TCF4, DNM2, NBEA, NUDT17, MPEG1, KIF20B, AFF3, TBL1XR1, MIPEP, ZDHHC4, FUT8, ZNF827, SENP2, SAMD12, PNOC, TPD52, CNP, SH2D3C, GPM6A, TM9SF2, PLCB4, SELPLG, TSPAN13, PDIA5, CPLANE1, DNAJB9, SLC9A7, YPEL5, TRAF4, CDYL2, CUX2, UMAD1, ARHGAP12, SEMA5A, TMEM132B, EFCAB7, SNX18, DNAJC1, GSDMB, TRMT11, C12orf75, PRR5L, TNFRSF21, PCM1, CCDC152, BCAS4, ZNRF2, TBC1D4, SLC2A4RG, RAD51AP1, RASGEF1B, JCHAIN, UHRF1, STRBP, TMEM53, KATNAL1, SLA2, APP, SLC33A1, IFNAR1, DNAH11, SRC, GLCCI1, TEP1, TNFRSF17, CEP126, AUTS2, SCT, APLF, STAMBPL1, TCP11L1, MCM6, PAM, MTCL1, CUBN, MYEF2, NIPA1, TLE1, ACSL3, CARD11, CRADD, GZMB, VEGFB, DTX2, FAM117A, YLPM1, MIB2, STAP1, MEX3C, ZBTB10, SPRED2, ARPP21, MRTFB, SEC61B, TBC1D8, LRRC36, CD68, ANKRD23, RAP1GAP2, SPICE1, CCDC146, DNASE1L3, PLXNA4, ASPH, MORC4, FAM241A, ASCC1, KIZ, GNG7, RNF121, TLR7, PROC, N4BP2L1, SH3RF3, SHQ1, CUEDC1, SAP130, ADGRB3, CRPPA, KLHL13, SETBP1, PTK7, LRRC69, CSNK1E, TPM2, MDC1, EDRF1, NFAT5, RAB38, FEZ2, UBE2J1, TBC1D19, ALOX5AP, AKT3, FHL1, B4GALT1, SPCS3, SCAI, SEPHS1, MEF2D, TBC1D32, CBLB, HSP90B1, CHML, IQSEC1, ALMS1, TMEM38B, SMARCAL1, CD2AP, USP24, DAB1, CEACAM21, ZNF813, ENOSF1, SCAMP5, GUCY2D, LTK, EAF1, DCBLD2, ATP8B2, SLC2A1, CXXC5, LRGUK, VIPR2, ARAP2, BLNK, MAP9, ZMAT1, KLHL27, CUL4B, C5orf34, ERN1, MAP3K2, GIMAP8, NFX1, FANCC, PLPP1, LMTK2, MTR, ARMC5, COBLL1, CRYM, KPNA5, CHRM5, TFPI, CYP4V2, PIAS3, SCMH1, GRAMD1B, ZNF587B, RHEX, FBXW4, KCNA5, ARL5C, DCAF6, APBB1IP, WNT10A, PIGN, MYBL2, ITCH, ZFAT, DENND5B, KIFAP3, OVOL2, TGFBR3, CYFIP2, KLHDC1, CXCR3, KHDRBS2, LMNB2, ZNF556, RMDN2, HERPUD1, PLD4, PMEPA1
Column: Table2.xlsx-Fig_4I_Lubin_et_al-Unnamed_4

Paper: PMC12606228 (part 5 of 13)
